Paper: PMC5680174 (part 1 of 2)
Source: Rummagene, which extracts columns of genes from supplementary tables. Genes are given as human symbols even where the study used another organism, and not in the table's order.

Column: 41598_2017_Article_15420.nxml--Ensembl_ID
Caption: genes were associated with mitochondrial function and localization, metabolic enzymes, and immune regulation (Table **2**)  Selected genes associated with mitochondrial function and localization, metabolic enzymes, and immune regulation differentially regulated by HFD and preserved by concomitant resistance exerciseSLPIPLCE1MDH1IRAK2NUPR1ATP5G3VEGFAAURKAATP5BALDH4A1ATP5A1P3MRPL35FGF6AGPAT2COX8 AMSS51UQCR10LILRA6COX6CP1LYPLA1
Genes (18): ALDH4A1 AURKA IRAK2 UQCR10 PLCE1 LILRA6 ATP5MC3 VEGFA MSS51 MDH1 ATP5F1B AGPAT2 NUPR1 COX8A SLPI FGF6 MRPL35 LYPLA1

Column: 41598_2017_Article_15420.nxml--Gene
Genes (17): VEGFA NUPR1 AURKA FGF6 LYPLA1 AGPAT2 ALDH4A1 ATP5F1B PLCE1 ATP5MC3 MDH1 MSS51 SLPI UQCR10 LILRA6 IRAK2 MRPL35

Column: 41598_2017_15420_MOESM2_ESM.xlsx-HFD_Sed_RNAseq-Ensembl_ID
Caption: (Pre vs. Post), with 264 up-regulated and 148 down-regulated (Fig. 2B and D; Table **S1**)  Supplementary tables
Genes (1408): NAB2 LGALS3BP IER3IP1 ATP5PF WIPF1 COX7B EFR3B CAMKK1 RASL10B FCER1G KCNIP2 CNOT7 YTHDF3 TLN2 SSX2IP CTSS ANGPT1 ATOX1 PAK4 MS4A6A EHD3 EML2 LRP10 WAS TIMM17A BCL9L UQCR11 MRPL38 SEMA3B IBTK ECI1 HLA-DRB1 COX5A COX4I1 COPS8 SERPING1 VLDLR OGFOD1 MAT2A SPRYD3 MICAL1 NDUFB8 CUL5 RPP14 NEK10 DLG5 HTRA3 FOXO6 RPS6KA5 TRIM62 LOX SULF2 ACTN3 HCN1 MOB3B PSME1 PLXNB2 DDX50 DOCK2 JPH1 MKI67 SSPN HPS1 HLA-B ZNF598 FSTL1 PAG1 IFITM1 LOXL1 PGK1 FNDC4 MYO1G NIPSNAP2 FKBP3 VCP TBC1D8 ITGAL ARHGEF2 FEZ2 SLC2A11 PRKCSH AIF1 TSC22D1 ATP5F1B GOT2 OSBPL9 CD276 TTYH3 FH LMNA APOLD1 SACK1G NFATC4 CALR PPIB RHOD ZBTB42 FNDC5 EIF3K CHAF1B PRDX1 RPS6KA1 MIX23 ANGPTL2 ACLY RBM24 TNNI2 DAGLA SSR2 TMEM126A MAPRE3 IMPDH2 TRMT112 CTTN GSTK1 CACFD1 SOCS3 FBXO40 CEACAM19 ATP5MC3 DNM1L DNAJB2 COX6A2 EPHX1 CERCAM CEP83 TAPBP CACNA2D1 WASHC2C EMILIN2 TADA3 RAB13 COX7A1 NOP16 RNPEPL1 TREM2 CDK5R1 BHMT2 PEA15 AMMECR1L NUCB2 MAPK3 MAPK11 ATP5MK PTCD3 PPP1R14C IL10RB CD38 SH2D1B NUDT3 ESPL1 MSN RPN2 SLC4A7 JADE3 NFKB2 APOL2 CCL18 FAM222A PCGF5 CHRNA1 C3 ADHFE1 DGLUCY CYP1B1 AGTRAP LINGO4 COL11A1 HMGA1 RARA PDE4C MYL1 AKAP19 SLC25A30 SOX9 RASA3 PSMD4 MYBBP1A PLAAT4 VWA8 EEF1A1 NGFR PGP UQCRFS1 FCMR BKGD TNFRSF11A DMXL2 RRBP1 ZC3H8 NBPF1 ZFP91 SUGT1 ATP13A2 SYNJ2BP AP5M1 IL10RA RPS6KA3 ALG10B ARPC1B CYBC1 PLCB3 DYNC1H1 CSF3R HSPB3 H4C2 LDB3 TUBA1A CHCHD10 PSMB8 TFAM WDFY4 CS LILRA6 FEM1C ZFP36 MAVS FLOT1 ACTG1 COQ7 NDUFC2 AGPAT2 H1-4 C1orf122 ALDH6A1 ALDH1B1 HTATIP2 CD14 BTBD1 TPM3 BRI3 ANK1 OLFML3 HTRA1 SMARCA4 FBP2 DTWD2 ATP5MC1 HCK CLEC10A CNN2 PDIA4 CREB5 KIAA0930 DCLK1 MYL11 TMEM161A MYO1C FBN1 ECM1 PPP2R3A DEPP1 CD209 IDI1 SLC12A7 TNFAIP2 SNX21 LY6E ACSL3 RAPGEFL1 OSMR TMED3 LCP1 SLCO3A1 ARMC8 CKB SUCLA2 SIGLEC9 ADCY3 GNAI2 FCGR3A SERPINE1 HADHA TUBB4A OSBPL11 MOCS2 ANKRD39 MDH1 ADAM19 IFI16 CPT1A HLA-DPA1 S100A11 RAB29 RAB4A CD86 TMED9 SCARA3 SLC25A20 MYORG PSMD2 STAT6 RFLNB DMWD IFFO1 PCDH18 CCN5 PSMA7 SH3BP1 USP15 TPM2 CRABP2 B3GALT1 SUSD2 UBE2S MAP3K14 MICU3 ATP5F1A KLHL24 CBLL1 ZC3H6 IRF2BP2 SDC3 SLC25A25 CKAP2 SDHC TMSB4X C4A VSIG4 ALDH3B1 SCN2B UQCRC2 HERC1 UCHL5 PCMTD1 ITPR1 CYP4B1 NCKAP5L CBR1 ESYT1 UBXN11 DNAJB5 ZYG11B CTNNBIP1 HK3 S100A13 PARP9 NSUN4 PLIN5 PKM NMNAT3 ZBTB16 HLA-DRB5 PECAM1 SMARCC1 AKR1C1 APOOL ZNF644 TPI1 COLGALT1 CYFIP2 FPR3 KLHDC8B RPS17 PPM1J GOT1 C1QA KCNN3 LIPG ANXA1 NT5DC2 PLEKHG4 CHD3 MRC1 TIAM1 RGS5 GPSM3 STRIP2 ARMCX2 NNMT GLMP PPP1R2 EIF3I YEATS2 HEXIM2 VPS13A DNMT1 TRO PPP1R9B STMN1 SLC1A7 CDKN2D SYK SH3PXD2B OPLAH TP53INP2 LAMA5 PHF10 SPTAN1 NDUFA5 USP31 HOMER3 PSMD11 DLK1 PHGDH PSD4 MSR1 ARHGAP1 STXBP2 FBLIM1 ATP2A1 CNN3 EFEMP1 BCR GPD1L PFKL CTSD ATP5MJ TTLL12 CNST PSTPIP1 LRP1 LAIR1 ZNF587B MACIR CDC20 ZNF219 LOXL2 CAPN7 ITGB6 AKTIP ICE2 POTEJ MICU1 DPP3 FGF6 TNFRSF12A VCAN TARDBP CLIC1 WDPCP PITX3 HAVCR2 LGI2 TRPV2 KAT8 TP53 TMEM201 SOX12 PPP1R18 NDUFB4 TIMM21 PCCB MRPL35 RBM33 NR1H2 VDAC1 SPTB BAX MIMS1 PGD H2AC12 OAT RAMP3 PPP1R3A DUSP22 EPB41L4B SERINC2 CORO1A GRSF1 NPTX2 MFF MAN1C1 BUB1B DOCK10 SEC31B CYB5R3 C1orf21 MIEN1 SPOCK1 SPATA2 EXOSC6 KCNT1 HCCS NCS1 C3AR1 PRUNE2 PDGFRB ADAMTS19 SPIRE1 ACO2 KIAA1549 DCAF11 COX15 SESN1 GPSM1 MYH7 NR2C1 NCF2 SEC14L1 GPR157 ENTREP1 MYO1F NDUFA10 KLHDC3 SHKBP1 TPP1 CCDC8 PLAU SIPA1L2 ARMH3 BCL6 ABCA9 MAP1LC3A IGFBP4 HSP90B1 KIFC1 P4HB ARL4C LRRC56 COL16A1 CD81 DNAH3 MYBL2 MRPS25 MYO19 MGST3 RXRG UQCRH TLL2 NDUFS7 AGMAT GUF1 C1RL CFL1 FBLN1 PNPLA4 CAMTA1 ADRM1 TMT1B BCKDK EHD1 PTPRU NDUFC1 MYOC CAPN2 UPK3A GAS2L2 NDUFAB1 PLEK PANK4 ACAT1 FCN1 ZWINT PRSS23 UCP2 SLC16A1 TBC1D1 MARCO OLFML2B PRR16 SDHB USP53 UAP1L1 PTGFRN HSD17B10 ITGAV UQCRC1 TANC2 P3H3 NDUFB9 ITGA5 KIAA0408 CILP NAALADL2 TRIM25 PANK1 ACTN1 PHKA1 PLTP CD163L1 NCOA3 SIRPA CYCS FCGBP ARHGAP30 GIMAP4 RCC1 MYH2 TDRD3 NDUFB3 PAQR4 ALPK1 OPA1 ADA2 PLEKHH1 P2RY1 RPS9 SMYD1 STAT3 MYDGF ZBTB7C SLC35F6 KLHL38 TCF3 CSTF2T PPP1CC STK10 NHSL3 DOK7 PACS1 RIN1 SLC35G2 RAB11B ZBTB44 CBX6 RAB26 MAOB TKT LGALS1 SCUBE2 SOS2 ISCA1 SQSTM1 ARHGDIA PDIA3 PLEKHM2 ANXA2 CDC25B UNC93B1 TMEM184B TLCD3B FITM1 ETFDH DZIP1L TMEM176A IRF5 H4C5 TMSB10 BTF3L4 SERPINH1 GMPR NAA30 MICALL2 PDE11A MPC1 MAP7D1 MYL3 MRRF TRAK1 PGM1 S100A9 SELENON TUBA1C CD109 CGGBP1 NDUFA9 OTUD1 IFI27L2 ANO5 KXD1 AIMP2 MYOT THBS1 STARD10 RCAN2 GRB14 H1-2 ADPRHL1 LYPLA1 CD44 RAB11FIP5 PTP4A1 MBNL1 DOK2 CIAO2A TRAF3 TNC STRADB HTR7 SYNGR2 ZFP36L2 DLAT SLC25A36 BMP1 CD63 LYZ MGAT4B DHRS3 FBXO3 NFE2L1 NUDT14 THBD ALAS1 SMOC1 ABCC5 CLSTN3 ITGA3 RPS28 PLEKHO1 KCNAB1 ITGAM GIMAP5 PFKFB1 UGP2 CFLAR AAMDC SLC37A1 RGS19 LAMB1 OS9 EHD4 NAP1L1 PPP1R3B EXOC6 TNFAIP3 GMFG PSAP PLA2G15 TMEM182 ATPAF1 DHRS7C NEDD9 MRM1 POLR2M EGLN1 UNC13C TPM1 SEPTIN9 DDIT4L IMPA2 APIP PI4KA SLC25A12 SFRP1 CCDC69 ABCF3 RNASE1 AMPD2 EMC10 SLC39A1 MAP4K4 ATP5IF1 PFN1 HLA-E SLC25A4 ELN FOXO1 CSF2RB MMP14 EPHB3 RARRES2 ALDH5A1 EFHD2 EMILIN1 ZFYVE16 PPP2CA CD4 RENBP PHKG1 HMOX1 FAM20A IRX3 CA4 DAGLB SLC2A4 POMGNT1 COQ3 CLASP1 ZNF469 SMAD5 MTFR1L ANKS1A NUMBL AURKA COQ9 TMEM256 SPI1 ATP5PB UBE3C PDHB TYRO3 COTL1 FNDC1 COX8A ANKRD9 SORT1 TRIM47 CITED4 TJP2 DYNC2I2 COL12A1 MRPS33 ZNF714 RELB LYRM7 SH3RF3 ADAP2 CAMK2A UBE2B CLCN1 TRAF7 LPP SDHD ABCC12 CNOT12 PHKB FHL3 SBNO2 CHRDL2 ZNF688 COXFA4L2 SLC49A4 SELENOM PTPN6 UQCRB PTAFR TBXAS1 EIF1 ARHGAP28 ACTB ADAM12 XBP1 ADAMTS2 NCKAP1L ARID5B ZNF189 ARPC5L SLC25A11 KRI1 GADD45B GBA1 SIGLEC1 FOLR2 H1-5 ARHGAP4 SMAD3 C1S TFB2M CNDP2 CPEB3 KIF18B MPEG1 TGFBI LNPEP IER5 JUN VEGFA TLCD4 VARS1 ESRRA PGAP6 ODF2 FSCN1 STEAP3 ZNF772 EIF5AL1 KANK2 MPV17L MYH6 CEP85L CSF1 CIB2 CLCN7 HLA-DPB1 FAM162A PFKM ENDOG ZFP36L1 GNAQ PPIF LIFR TMEM176B CKMT2 ARHGAP45 RFX5 RAB17 MED28 PTPRS NFKBIB IRAK1 KLF9 ABI3BP GADD45A ADSS1 TRPT1 NIPSNAP3B ZNF493 PGAM2 LILRB5 TMED4 MB ADK FHIP2A CAMLG AK1 SLC25A42 KLF15 NINJ1 P2RX5 FASTKD2 MYO9B NDUFV1 TMEM143 EEIG1 CFL2 CYC1 BDH1 LMCD1 KCNJ12 IFITM3 RUNX3 HLA-C ACADSB LZTS1 NYNRIN APOL1 MYC LAPTM5 FAM50A CD74 ZYX PTMS TKFC EPB41L3 DDX54 NQO1 SCN4B CD248 SAMM50 NXPE3 OGDH CCDC88B MIMS2 LIMK1 PTPRC BIRC5 SYNE3 ENAM WBP1L SCP2 CGREF1 NDUFB5 C1QC TOM1 FXN PDE7A DOCK8 TTC39A RBM47 TCAP COX6B1 DAB2 IRF7 RCN3 INF2 SAR1B ADCY7 H2AC8 ZNF672 CIAO2B HGS NDUFS3 COQ6 MRPS30 FAM167B EFNB1 EPM2A UBTD1 MARCHF1 SLC16A3 H1-3 DAP LILRB4 SEPTIN11 TRIB1 NOP14 TIMELESS IFITM2 SPP1 SETBP1 TEAD4 F13A1 PEBP4 COMP MYLK3 TGFBR2 TAPT1 FGD2 DES HSD3B7 SECTM1 GAMT CIMIP2B RAMP1 STK40 LRP1B RAB40B ITGAX AMY2B MICOS10 LIN7C PIK3R5 GFM1 DAPK3 COL6A3 CA14 TOMM70 C1QB CTSZ RHBDD3 CYP4X1 FHIP1A PYGM KNL1 DBNDD1 ALDOA XIAP NDUFS1 STYX CD151 PERM1 NDUFA8 SLC7A2 APLP2 SH3PXD2A OSBPL6 CANX MARCHF7 UQCC1 EZR ATP1A1 ALOX5 DLST CIB1 AKR1C2 SLC38A12 NOG USP5 TSC22D3 DHX37 PLVAP TMEM205 CRELD2 NUPR1 TSFM FXYD5 LAMB3 BAHD1 ANKRD23 MASP1 CFP MTSS2 UQCR10 ANK2 FKBP10 C1R TUBB6 MLEC SLC37A2 SLC7A1 PLCE1 MMP24OS LIMA1 ATP5PO CHCHD3 LAMA4 RHOQ GPI CLEC4G JUNB HECTD1 CYBB TET3 COXFA4 RALB PDHA1 AVEN H2AC13 POLE4 SPAG5 ADGRE2 ADGRB2 RPN1 ANXA11 PIGT MYH4 FTL ATP5F1C PPP3CB EPS15 LDAF1 PTAR1 MYOZ1 EFEMP2 MRPL41 SSRP1 LDHA AEBP1 RDH13 TOP1MT AKR1B15 NTPCR SP100 FYB1 SLC25A34 B2M HLA-DRA ACSF2 TMEM52 R3HDM4 SUCLG1 C4B ARPC3 ITGB2 ZNF268 PRG4 IRAK2 ALDH18A1 COX10 OSGIN1 PLOD3 POMT2 UHRF1 PEG10 PPARGC1A PANK3 NTF3 LGMN PRMT2 S100A10 SEPTIN5 FCGRT ADCY1 EMP3 COL6A2 NIBAN2 CASQ1 TMEM158 ZEB2 BOP1 IQGAP3 ANKRD46 NDUFB10 INSYN1 UNKL ANLN N4BP2L2 EVA1B LRPPRC EXOC8 PDHX MRAS TUBA1B CES2 FMNL1 SLC25A3 PRDX2 H2AC11 CENPM L2HGDH ARHGAP5 PTPN3 PARM1 TNIP2 ACE LDHD ABCF2 SDHA TNNC2 MYOM1 CNPY3 TMEM178B CDH11 GGT5 CTNNA3 HNRNPA1L3 SETD7 RAB15 ATP5PD MARCKS ELL2 FOSL2 SGSM2 ATP5F1D DTX3L GSDMD AUTS2 SERPINB1 CCR1 RCL1 MSI2 BMPER GALK1 TTF2 SRPX PDCD4 CAPZA2 COX7C ITGB5 SLC38A10 SPARC NDUFS8 PLCB2 MGP TPPP3 LOC102724023 TCIRG1 SAA2 FAM171A1 TYMP HSPA5 PHYH BPGM HLA-A CHPF2 GPATCH4 DNAAF10 WNT4 DIO2 LGALS3 PREB MFAP5 ABCC3 CHRNG MED13 AMPD3 SAT1 NDUFS2 PCOLCE SORBS1 GBP2 TMEM43 TOP2A GRN FRMD3 ZFP3 EIF3B PLXND1 PLA2G2A ADGRE5 ATAD1 ASB11 JOSD2 COX11 NDUFS4 FGD4 AGL PTK2B HYOU1 SLC38A3 FLOT2 ATL2 ACADM A2M FASTK TICAM1 TPX2 PLEKHH3 NELFE ZNF213 MRS2 GLUL AP2A1 KLHL33 COL8A1 IL34 IGSF6 UBE2K MVP CKAP4 S100A4 GLIS2 CMSS1 CHAC1 STING1 STAB1 NMNAT1 TIMP1 NMT1 COA1 RRAD ALDH4A1 CSF1R GIMAP8 TMEM119 SEMA6C APLN NEDD4L ASS1 DDR1 PANX1 TECR AIFM2 KLF13 PTGIR CD300E DNM1 COX7A2 PLCB1 TMEM70 IGFBP7 RET CYFIP1 IQCE RAVER2 COQ10A FASTKD1 PLAAT3 PLXNA3 MAN2B2 MSS51 COX5B CDT1 CMIP CR1 RNF152 SFRP2 CDKN1C PDIA6 TOB2 DUSP4 DLD PPP3CA LDAH SP4 GPX3 P4HA1 NPC2 NOS1 RETREG2 CRIP2 UCKL1 EMC3 CLDN5 YWHAH PTPN18 MYOF SNAPC2 SPON1 RGS9BP CADM4 CAST PPL CHPF PNPLA6 SELPLG WWP1 SLC33A1 VASP HMG20B TAFAZZIN TBC1D22A TMEM150A RRAS RAC2 MYH14 MYH9 ANKH PAQR9 RASSF3 CTSA ATP5ME PCBD2 ARHGEF37 SLPI NME9 MN1 UCHL1 NID2 GTF2F1 SLFN11 TRIM7 SERPINA1 SKIL TOR3A ANXA5 ABRA DAAM2 NNT CYTH4 LTBR SLC30A2 COX6C ICAM1 CCNG1 DECR1 FCGR2A SLC36A2 NDUFA12 HAT1 ST3GAL1 ZFAND2B NFAM1 MYOM2 AQP4 CUL7 KCNN2 RPL3L MAP6D1 C22orf39 OSBPL2 OXNAD1 SLC41A1 VAPB DPP8 ACSL6 COQ2 RPS6KA4 PSMC3 SCN7A CAVIN1 ENO3 PBX1 NACC1 FABP4 TRERF1 TNNT3

Column: 41598_2017_15420_MOESM2_ESM.xlsx-HFD_Sed_RNAseq-Gene_Name
Caption: (Pre vs. Post), with 264 up-regulated and 148 down-regulated (Fig. 2B and D; Table **S1**)  Supplementary tables
Genes (1410): UQCR10 SEMA6C PDIA4 DPP3 ATP5F1D CAMLG KCNN3 TPM3 TKT CHAC1 NDUFB9 LILRB5 AKAP19 BCL9L SLFN11 HTR7 SEMA3B LMCD1 ITGB2 DUSP22 ZBTB16 NID2 KIAA0930 EXOC8 ESRRA TTC39A MVP ZNF213 AK1 MAP6D1 MRPL41 PPARGC1A CD63 TMSB10 WBP1L TNIP2 NUPR1 DUSP4 GSTK1 RPS6KA5 NUDT3 SERPING1 WWP1 PREB SLC35G2 TGFBR2 DGLUCY UHRF1 PSMD2 CORO1A MN1 SLCO3A1 EIF5AL1 NDUFAB1 TBC1D8 CREB5 NDUFS7 GRB14 GIMAP5 HLA-DRB5 TUBB4A CTTN TMEM143 PSMC3 SPARC CGREF1 PDE11A EHD1 ALDOA OLFML3 HMG20B TDRD3 HLA-E ARPC3 STYX ACADSB BCL6 CD81 P2RY1 PTP4A1 RPSA2 LAIR1 AMPD3 ELN RHOQ PLCB2 SH3BP1 EFEMP2 TAPT1 FYB1 UBTD1 PTCD3 SBNO2 FCGBP MARCO ZNF493 IFITM3 AEBP1 COL8A1 ANKH PPP3CB CEP83 CYP4B1 CBLL1 NDUFS3 PTPN18 NUCB2 CYC1 NEDD9 PTPRS ANKRD46 OS9 SLC25A30 SMAD5 PRKCSH HGS PKM VARS1 SPTAN1 SFRP2 CCDC69 YTHDF3 LGMN GIMAP8 TMEM70 CD86 TMEM184B TFAM MYDGF DIO2 BPGM PEA15 MYH4 DNAAF10 UBXN11 PDHB STAB1 ARPC5L CUL7 SLC25A42 FNDC1 RENBP UGP2 TMEM158 LIFR ANXA2 ZBTB7C FCGR2A ALDH6A1 ZNF219 DDX50 RDH13 COQ7 CEACAM19 CACFD1 KLF13 FHIP1A NAALADL2 ADCY1 GFM1 C3 USP5 IBTK PPM1J KLHDC3 ANKRD9 C1R USP53 AKR1C1 ZFP36L1 NAB2 LGI2 CD163L1 CAPN7 CLCN1 SYK SLC16A3 TMEM8B VEGFA ZNF598 PARM1 FCER1G EFNB1 PYGM PANX1 STMN1 MAP7D1 NPC2 OSBPL11 CD300E ITGA5 ADGRB2 KIFC1 ANK1 SYNGR2 IGSF6 LYZ KANK2 NMT1 OSBPL9 TRIM62 PRR16 NMNAT1 LRPPRC COX7C IFI27L2 CA14 TOR3A FAM167B NDUFB3 MYBBP1A IFITM2 PTPN6 ARHGDIA FGF6 KXD1 LGALS1 ATP5F1C DYNC1H1 LDB3 ACAT1 TUBA1A RCC1 NIBAN2 COQ3 SLC25A3 BMPER VLDLR ZWINT CTNNA3 H2AC13 COL11A1 FOXO6 SLC25A11 ATPAF1 MAT2A ALG10B S100A13 DDX54 ATL2 TARDBP PLTP TRIM7 MICU1 OXNAD1 P2RX5 CTSZ KRI1 GOT2 MYOF CBX6 COX10 HLA-DRA ABCC3 DHRS7C ZFP3 RPS17 VASP POMT2 RAB4A AURKA ACSF2 ZNF469 CLDN5 PAQR9 PPP1R9B SERPINA1 TNFRSF12A PLEKHH3 SAR1B CYTH4 CHPF COL12A1 DEPP1 SOX9 MTFR1L ITGAV TAPBP TMEM178B CHRNA1 C4B RGS9BP SAMM50 ADHFE1 CLSTN3 HLA-A JPH1 FKBP3 IQCE LNPEP RAC2 ARID5B TIMM17A FBLIM1 MKI67 ACSL6 ZNF688 PCBD2 NAP1L1 MYO1G LDAH COQ9 HSD17B10 SEPTIN9 IL10RA MRPS33 ZFP91 SDHA FOXO1 NNT FSCN1 TLL2 TNFRSF11A KLHL33 CD248 COX8A MICU3 DAB2 PCMTD1 USP31 BHMT2 TPI1 ACLY TMSB4X ACO2 ADCY7 ACTN1 TMT1B ATP5PF PFN1 SETD7 TJP2 PCOLCE P3H3 CANX FRMD3 ATP5MK TECR LPP CNN2 MIMS1 AKR1B15 SIGLEC1 MYO19 LDHD AIMP2 FNDC5 FITM1 PARP9 SIRPA PLA2G2A NXPE3 MRS2 YEATS2 THBS1 TTYH3 GRN MRM1 NINJ1 CSF2RB SHKBP1 SELPLG COQ10A KCNT1 CRELD2 CAMKK1 SUCLG1 C1RL INSYN1 TCAP PTGFRN S100A10 FAM171A1 SLC37A2 COX4I1 EPB41L3 TOMM70 CRABP2 NFE2L1 ANKRD23 RRBP1 PEG10 ARMCX2 FOSL2 PEBP4 SLC25A12 C1QB FASTK NPTX2 NDUFC2 TMEM182 OGFOD1 MYH7 SEPTIN5 MICALL2 RGS19 ANXA11 PLAAT4 DHRS3 PPP1R3B CD209 CLEC10A CACNA2D1 GTF2F1 COMP MGP RCN3 PPP3CA TICAM1 ANXA1 KIAA0408 HLA-B SPON1 APLP2 CYB5R3 PAQR4 EIF1 CCN5 NUDT14 COX7A2 SH3RF3 EZR MYH14 EMILIN2 SH3PXD2A SLC25A34 HMOX1 DAGLB CNST ACTB MYLK3 AMPD2 UCP2 GAMT SUSD2 CKMT2 ITGAM RARA CTNNBIP1 SLC30A2 KLHDC8B CD74 ARHGEF2 TLN2 TGFBI HLA-DPB1 SEPTIN11 SLC25A36 STING1 LRRC56 NFAM1 EEIG1 CD38 HTATIP2 UQCRB IRAK1 UCKL1 CIAO2B F13A1 LAMA5 IRF7 MAP4K4 SMARCA4 RAB11FIP5 SYNJ2BP PPL NHSL3 PSMB8 PGK1 DOCK2 KCNJ12 CNOT7 TMEM43 CIMIP2B PIK3R5 ELL2 RUNX3 MRPS30 FXN ATP5MC3 MYOZ1 CD44 GGT5 ARHGAP5 HSP90B1 KIF18B YWHAH EMC3 RAMP3 COX7B CD276 DLK1 HMGA1 IL10RB LOXL2 SERPINH1 UQCR11 STRIP2 STAT6 LIPG CIB1 IFI16 TPM2 NT5DC2 PHKG1 TMEM256 NACC1 COL6A2 CASQ1 S100A4 CLIC1 LINGO4 ESYT1 AP5M1 TCIRG1 TRIM47 HADHA COTL1 C1orf21 FAM162A RHOD MDH1 ENTREP1 HAVCR2 PANK1 MGAT4B HK3 STXBP2 DAGLA RNPEPL1 NME9 S100A11 SAA2 NIPSNAP3B BUB1B RAMP1 ABCF3 WASHC2C SH3PXD2B ATP1A1 CFL1 PACS1 LRP10 CGGBP1 ANGPTL2 APOL1 TFB2M HAT1 TNNC2 MYBL2 CKB MACIR PLXNB2 IL34 ARMC8 BAHD1 TNFAIP2 LOXL1 MLEC RPS6KA3 PTAR1 RXRG TUBB6 NDUFS1 BCR CFP MIX23 CIB2 PNPLA6 PHKA1 SEC14L1 OSMR PCCB TMED9 TOM1 OSBPL2 GIMAP4 TUBA1B MPC1 RPS6KA4 PSAP MMP24OS COXFA4L2 RAB11B CCDC88B TYMP LYRM7 FGD4 NOG ZNF714 CNN3 NNMT PBX1 PTPN3 ITGAX BAX ZBTB44 ATP5PB RPL3L PLEKHM2 ZNF587B SPTB SRPX DLG5 MYOC JOSD2 SPATA2 TRAF7 ECI1 ARHGAP30 TRPV2 TREM2 AKTIP UQCRFS1 HTRA3 MFF WNT4 CCNG1 NAA30 RNF152 CAMK2A CD14 MPV17L ODF2 RASSF3 MYO1F TOP1MT COXFA4 ADAM19 MGST3 LY6E MYORG AUTS2 DLD EXOSC6 TBC1D1 MRPL38 RETREG2 NDUFA12 RAB13 UQCC1 CDKN2D MYL11 TMEM205 FLOT1 ITGB5 ANLN CKAP2 GMPR PTAFR RFX5 LILRB4 PPP1R2 UQCRC1 KCNIP2 PGP C3AR1 CAVIN1 ADAM12 SLC12A7 DLAT SULF2 PRG4 OPA1 PPIF BRI3 COQ6 UBE2K SYNE3 ARPC1B NDUFB8 GPATCH4 TMED3 PTK2B FCMR ATP5PO CES2 ICE2 POLR2M IFITM1 SORT1 DYNC2I2 FAM50A PFKM PANK3 CA4 FLOT2 MARCHF1 HEXIM2 TBXAS1 DOCK10 ITGB6 POMGNT1 ATP5F1A UPK3A AGMAT CAPZA2 NDUFS8 ARHGAP45 VCAN SLC39A1 PSTPIP1 CERCAM CILP ABCF2 PTMS H3C2 TEAD4 PDIA6 PGD GMFG ANK2 IQGAP3 MS4A6A PTPRC MIMS2 ACSL3 ECM1 APIP RAB40B HLA-DPA1 NCKAP5L RAB29 PLXNA3 GPR157 AMMECR1L ANXA5 CYFIP1 MYO9B NOS1 COLGALT1 CEP85L KLF9 MARCKS PRDX1 KCNN2 MSN CYCS EMC10 RHBDD3 MAOB ANO5 SLC16A1 FAM222A WDFY4 JADE3 SLC38A10 MYC LMNA ALDH18A1 TANC2 PSMD11 SSPN CAMTA1 COPS8 B2M SNX21 SCARA3 SH2D1B ZBTB42 EMILIN1 COX7A1 ETFDH FMNL1 NR2C1 AKR1C2 TP53INP2 VPS13A RPN1 NTPCR ITGAL TMEM52 JUN DMXL2 ACE CNOT12 UQCRH GPSM1 NDUFA5 FBXO3 H2AC11 HCN1 LIMA1 SQSTM1 ANGPT1 ADPRHL1 PSD4 FBLN1 MYL1 EFEMP1 BTF3L4 A2M R3HDM4 ALDH5A1 CENPM EHD3 DNMT1 ABRA TRO ATP5IF1 PRSS23 HCCS PAK4 ADK ATP5ME LDAF1 EIF3K AMY2B LTBR EFR3B ACTG1 OSGIN1 CPEB3 MAN1C1 CPT1A KLHL24 PDHA1 SCN7A PCGF5 CSF1 NCF2 NR1H2 C1QC ZNF772 GNAQ PLIN5 ATP5MJ LCP1 OLFML2B ZNF268 GPD1L EMP3 HLA-C CAPN2 UNKL AQP4 TLCD3B COX6B1 NIPSNAP2 CYBC1 UCHL1 GOT1 RPS28 HCK DBNDD1 CCL18 DAAM2 CITED4 NMNAT3 SERINC2 DTX3L CDC25B ZYX COX15 MRPS25 CDC20 RALB TPP1 TTLL12 XIAP FCGRT FBN1 CYFIP2 ABCA9 TSC22D1 MSI2 CHD3 STK10 CR1 DNM1 COQ2 H1-5 LZTS1 EIF3I CLEC4G GADD45B SLC2A4 SDHD FABP4 SIGLEC9 SLC2A11 PLVAP COL16A1 MYO1C THBD PLCE1 FEZ2 HECTD1 C4A HLA-DRB1 BDH1 NYNRIN NDUFC1 MSR1 IRX3 EEF1A1 PHKB CHAF1B H4C5 LIN7C MPEG1 MED28 LAMA4 EVA1B PPP2CA MYOM2 RPS9 EPHX1 CSF3R GADD45A NDUFA10 SLC38A12 TRAK1 EHD4 RASA3 GUF1 NDUFV1 OPLAH TYRO3 SP4 SCP2 SOX12 GPI MRC1 PI4KA CALR ARL4C TMEM176B H1-3 SOCS3 RFLNB ANKRD39 ST3GAL1 COX11 TOP2A XBP1 MSS51 DZIP1L ZC3H8 SELENON MAPRE3 AGPAT2 HSPA5 SLC49A4 RRAD HNRNPA1L3 FNDC4 PSMA7 MTSS2 H3C3 TUBA1C MRPL35 WDPCP SORBS1 HYOU1 RCL1 ZC3H6 IFFO1 NFATC4 CHCHD10 TOB2 CFLAR SERPINE1 LILRA6 FKBP10 COX5B MRRF KLF15 FCN1 ITGA3 CDK5R1 ENAM HERC1 CKAP4 SLC7A2 ATP5F1B NTF3 ICAM1 RAB17 SACK1G PSME1 DHX37 ESPL1 FBP2 RGS5 ALDH1B1 ATP5PD CFL2 PLAAT3 AGL ACTN3 DCAF11 H2AC12 EXOC6 NDUFS4 NQO1 MYH6 PRUNE2 SSR2 DAP CCDC8 TADA3 PLCB1 KIAA1549 LOX POLE4 S100A9 MARCHF7 NDUFA9 RRAS ABCC12 L2HGDH FXYD5 NFKBIB BIRC5 RCAN2 BOP1 RPP14 GBP2 DPP8 TBC1D22A CD4 MRAS ATAD1 ADGRE2 MAP1LC3A TNNI2 SLC33A1 AGTRAP MASP1 ZFYVE16 TNC PPP1CC AIFM2 CYP1B1 CCR1 VCP CLCN7 NGFR TSFM RIN1 ZNF189 DAPK3 SUGT1 VAPB AP2A1 SPIRE1 PLEKHO1 MOCS2 SLC7A1 RARRES2 UBE3C UBE2S CDT1 MICOS10 DNAH3 CHRNG TP53 FASTKD2 PRMT2 SOS2 KNL1 SLC25A25 ATP5MC1 NCKAP1L FHIP2A MYH2 SDHB MYH9 PPP1R14C B3GALT1 RBM24 RPS6KA1 NDUFA8 RASL10B DES ISCA1 IRF2BP2 ABCC5 RBM33 FCGR3A NEK10 FTL RBM47 RAB15 SERPINB1 CSTF2T SLC4A7 AVEN EFHD2 RAB26 SDHC ADRM1 TMEM176A PLEKHH1 DNM1L ALPK1 TSC22D3 SMYD1 CAST SMAD3 HPS1 TRIB1 ZNF672 PPIB GPSM3 PDHX NDUFS2 NDUFB5 EPB41L4B TIMP1 INF2 OSBPL6 TLCD4 ZFAND2B OAT PFKFB1 FPR3 TMEM126A TMEM119 COA1 UAP1L1 CHPF2 CDKN1C MYOM1 DDR1 SPRYD3 GLUL ADAMTS2 LAMB3 CTSS GLIS2 FEM1C SLC36A2 CS TNFAIP3 ADCY3 IER3IP1 COX6C PLEK MAPK11 H2AC8 CRIP2 DNAJB5 KCNAB1 PDE7A PLAU DOCK8 MICAL1 TMED4 ATOX1 ADAP2 CMIP FGD2 PDIA3 SCN2B NBPF1 EPM2A PLOD3 ALAS1 VSIG4 P4HA1 WIPF1 VDAC1 BKGD GPX3 PHF10 TPM1 NCS1 LRP1 ITPR1 NSUN4 ARHGEF37 EGLN1 USP15 NDUFB4 IRF5 NDUFB10 PDCD4 SMOC1 VWA8 NEDD4L C1orf122 TRERF1 PIGT IMPA2 ZEB2 PSMD4 RAPGEFL1 TCF3 ARHGAP28 DTWD2 PECAM1 SETBP1 DECR1 C1QA FBXO40 FH OTUD1 PDGFRB KAT8 PGAP6 CYBB GNAI2 ATP2A1 H1-2 CUL5 WAS ASB11 RAVER2 EPHB3 PAG1 LAMB1 PFKL PANK4 PNPLA4 TIMM21 LAPTM5 UQCRC2 SNAPC2 CD151 APOLD1 SLC25A20 AAMDC GRSF1 PLCB3 CMSS1 SIPA1L2 ALDH4A1 MED13 AIF1 SSRP1 STARD10 TPX2 ANKS1A PLA2G15 PPP2R3A SLC41A1 CLASP1 TIAM1 SLC1A7 MAN2B2 RELB IGFBP4 DLST GALK1 SGSM2 ARHGAP1 APOOL PHYH CADM4 CTSA UCHL5 LGALS3 EPS15 FASTKD1 MAPK3 DNAJB2 ENDOG ADA2 COX6A2 SFRP1 LDHA FAM20A CSF1R LRP1B RPN2 HTRA1 TRPT1 P4HB NFKB2 SPOCK1 COX5A HSD3B7 ADSS1 MOB3B MBNL1 TPPP3 N4BP2L2 TMEM201 CBR1 SUCLA2 TRAF3 DOK7 H1-4 GBA1 SMARCC1 PTGIR SLC37A1 MYL3 IGFBP7 NCOA3 BMP1 SKIL SEC31B DOK2 POTEJ TMEM161A SP100 STK40 STEAP3 SESN1 CTSD HSPB3 DMWD SDC3 PDE4C PTPRU SPAG5 SLC35F6 COL6A3 CYP4X1 JUNB TMEM150A C1S MFAP5 NOP16 BCKDK SECTM1 LYPLA1 RET ADAMTS19 BTBD1 PCDH18 MYOT ZNF644 PITX3 OGDH CHCHD3 SCUBE2 MAVS STRADB SCN4B GLMP UNC93B1 IER5 DCLK1 ZYG11B CHRDL2 TKFC PPP1R3A PERM1 GSDMD CDH11 CNPY3 ARHGAP4 EIF3B ALDH3B1 MIEN1 ABI3BP IDI1 RNASE1 SELENOM ENO3 ALOX5 NELFE GAS2L2 SLC38A3 NOP14 FOLR2 ARMH3 HOMER3 SPP1 SPI1 APLN DDIT4L SSX2IP PLXND1 TET3 PGM1 FSTL1 TTF2 MAP3K14 ASS1 LGALS3BP PPP1R18 CNDP2 TNNT3 TRIM25 ACADM SAT1 UNC13C STAT3 SLC25A4 FHL3 PHGDH PGAM2 C22orf39 UBE2B IRAK2 KLHL38 EML2 IMPDH2 TIMELESS APOL2 PLEKHG4 H4C2 NUMBL LIMK1 MMP14 TRMT112 CIAO2A ADGRE5 MB CD109 SLPI ZFP36 ZFP36L2 ATP13A2 PRDX2
